Paper: PMC5390115 (part 20 of 38)
Source: Rummagene, which extracts columns of genes from supplementary tables. Genes are given as human symbols even where the study used another organism, and not in the table's order.

Column: mmc5.xlsx-H1-EC1-Unnamed_14
Genes (861): ABCA3, ABCG1, ABHD17A, ABI3, ABLIM1, ABRACL, ABTB2, ACE, ACKR3, ACSS1, ADA, ADAM15, ADAMTS4, ADAMTS5, ADAMTS7, ADAMTS9, ADARB2, ADCY1, ADCY4, ADGRF5, ADGRG1, ADGRL4, ADM5, ADORA2A, ADPRH, AFAP1L1, AFDN, AGER, AGFG2, AHR, AJAP1, AMH, AMOT, ANGPT2, ANKRD46, ANKRD6, ANKRD9, ANXA3, APCDD1, APLN, APLNR, APOB, APOLD1, ARAP3, ARG2, ARHGAP18, ARHGAP25, ARHGAP27, ARHGAP29, ARHGAP31, ARHGAP4, ARHGDIB, ARHGEF15, ARHGEF16, ARHGEF26, ARHGEF3, ARHGEF7, ARID3B, ARK2C, ARL15, ARRB1, ARRB2, ARVCF, ASB9, ASGR1, ATG9B, ATP11A, ATP13A2, ATP8A1, AVPR2, B3GNT2, B4GALT5, BAIAP3, BCL2, BCL6B, BEND7, BMP3, BNC1, BOK, BRSK2, BTNL9, C2CD4B, C8orf58, CA2, CACNG8, CALCRL, CALM1, CALML4, CAPN11, CAPN12, CARD8, CARMIL2, CASKIN2, CASP10, CASP12, CBLN1, CBX2, CCDC85A, CCDC88C, CCM2L, CCNYL1, CCRL2, CCSER1, CD200, CD24, CD274, CD34, CD40, CD6, CD79B, CD93, CDH26, CDH5, CDH8, CDK17, CDYL2, CEACAM21, CECR2, CEMIP2, CEP68, CETP, CFAP161, CHD7, CHRM3, CHRNA7, CHST1, CHST15, CITED4, CLDN14, CLDN5, CLDN7, CLEC14A, CLEC1A, CLIC5, CMPK2, CMTM2, CNMD, COBLL1, COL15A1, COL4A1, CORO7, CPM, CPNE2, CPNE5, CPNE8, CPT1B, CPT1C, CPXM2, CRACDL, CREG1, CREG2, CREM, CRIP2, CRISPLD1, CRY1, CSF2RB, CSGALNACT1, CSMD2, CXCR4, CYBA, CYP1A1, CYSLTR1, CYTH4, CYYR1, DAAM1, DAPK1, DCK, DDX3Y, DENND11, DENND3, DEPP1, DEPTOR, DGKD, DGKE, DGKH, DHX32, DIAPH2, DIPK1B, DIPK2B, DLGAP1, DLL4, DMTN, DNAJC25-GNG10, DNMT3B, DOCK4, DOCK8, DOCK9, DOK3, DOK4, DPEP1, DPPA4, DRC1, DRC11, DSC2, DTNBP1, DYNLT5, DYRK4, DYSF, E2F5, EBF3, ECSCR, EDNRB, EFCAB14, EFNA1, EFNB2, EFR3B, EGFL7, EGFL8, EGLN3, EHD4, EIF1AY, EIF4EBP1, ELMO1, ELMO3, EMB, EMCN, EPB41, EPB41L4A, EPHB1, EPOR, ERC2, ERG, ESAM, ESM1, ETS1, ETS2, EXOC3L1, EXOC3L2, F11R, F2RL3, FAM107B, FAM110A, FAM110D, FAM124A, FAM124B, FAM167B, FAM219A, FAM241A, FAM78A, FAM89A, FANK1, FAR2, FCER1G, FCMR, FERMT3, FES, FGD5, FGF12, FIGNL2, FILIP1, FLI1, FLT1, FLT4, FMNL3, FOLH1, FOXI2, FOXO1, FRMD3, FRMD4B, FRMPD2, FSCN1, FSTL4, FURIN, FUT1, FYN, FZD4, FZD5, GAB3, GABRA3, GABRD, GABRE, GABRQ, GABRR2, GALNT18, GAS1, GAS2L3, GATA2, GATA3, GATA4, GCA, GCNT2, GDPD5, GFM1, GFOD1, GIMAP1, GIMAP1-GIMAP5, GIMAP4, GIMAP5, GIMAP6, GIMAP8, GIPC3, GJA4, GJA5, GJB3, GLUD2, GMFG, GNA14, GNG11, GNG7, GOLGA7B, GPIHBP1, GPR143, GPR146, GPR4, GPR85, GPRC5B, GPRIN3, GRAMD1B, GRAP, GRAPL, GRB10, GREB1, GRIK2, GRM2, GRPEL2, GSTM1, GSTT1, HAPLN1, HBE1, HBEGF, HBG2, HBZ, HCLS1, HECW2, HES4, HEY1, HHEX, HID1, HIP1R, HLA-E, HLX, HMOX2, HOPX, HOXB9, HOXD1, HOXD8, HPGD, HS6ST3, HSPA12B, HSPG2, HTRA3, HYAL2, ICA1, ICAM2, IGFBP3, IL16, IL1A, IL27RA, IL32, IL3RA, ILDR2, INHBB, INKA1, INPP5D, INSYN1, IPCEF1, IPO11, IQCJ-SCHIP1, IQSEC1, ISG20, ISL1, ISL2, ITGA6, ITGA9, ITGB2, ITM2A, ITPKB, IVNS1ABP, IZUMO1, JAG2, JPH3, KANK3, KBTBD11, KCNA5, KCNA6, KCNC4, KCNJ12, KCNJ2, KCNJ5, KCNK5, KCNN1, KCNQ1, KCNQ3, KDM5D, KDR, KHK, KIAA0040, KIAA1671, KIF19, KIF26A, KIT, KL, KLF2, KLF6, KLHL14, KLHL3, KLHL4, KLHL6, KLK6, KRT18, LAPTM4B, LAPTM5, LBH, LCK, LCP2, LDB2, LDLRAD2, LDLRAD4, LGR4, LIMCH1, LIMK2, LIMS3, LIN28B, LLGL2, LMO2, LMTK1, LOXHD1, LPAR6, LPL, LRATD1, LRMDA, LRRC37A, LRRC4, LRRC4B, LRRC70, LRRC8B, LRRN4, LTB, LTB4R, LXN, LY6H, LYL1, LYN, LYSMD2, LYVE1, MAFF, MAMLD1, MANSC1, MAP1S, MAP3K11, MAP3K3, MAP4K2, MAP4K3, MAPK11, MARCKS, MARK1, MAST1, MCAM, MCF2L, MECOM, MEGF6, MEIS2, MFAP3L, MFNG, MGAT4A, MGAT5B, MGST2, MID1, MLF1, MLKL, MMP1, MMP15, MMP25, MMP9, MMRN2, MPP1, MPZL2, MPZL3, MRC1, MSANTD3-TMEFF1, MSL3, MTARC1, MTMR12, MTSS1, MTUS2, MYCN, MYCT1, MYO10, MYO1E, MYO5C, MYORG, MYRF, MYRIP, MYZAP, N4BP2, N4BP3, NBEAL2, NCALD, NEDD9, NEIL1, NEK3, NETO2, NEURL1B, NFIB, NHERF2, NIPSNAP3B, NKX2-5, NLGN4X, NLGN4Y, NLK, NLRC3, NOD1, NOL4L, NOS2, NOS3, NOSTRIN, NOTCH4, NOVA2, NOX4, NPDC1, NPR1, NPTX2, NR4A1, NR5A2, NRARP, NRROS, NUDT14, NUP210, OAS3, OIT3, OSBPL10, OSTF1, P2RY1, P2RY2, PALD1, PAQR4, PAQR6, PARVB, PCDH1, PCDH10, PCDH12, PCDH17, PCDHA10, PCDHA11, PCDHA12, PCDHA2, PCDHA4, PCDHA6, PCDHAC1, PCDHAC2, PCDHB12, PCDHB15, PCDHB16, PCDHB2, PCDHB9, PCDHGA10, PCDHGB6, PCSK6, PCTP, PDE2A, PDE4B, PDE4D, PDE6G, PDGFA, PDGFB, PECAM1, PEDS1, PGF, PGGHG, PHACTR1, PHOSPHO2-KLHL23, PIK3C2B, PIK3CG, PIK3R6, PITPNM2, PKD1L1, PKN3, PLBD1, PLCB2, PLCG2, PLCL1, PLCXD1, PLD1, PLEK2, PLEKHA1, PLEKHG1, PLEKHG5, PLEKHH1, PLLP, PLVAP, PLXNA2, PLXND1, PNP, PODXL, PPM1F, PPM1H, PPP1R13B, PPP1R16B, PPP2R2C, PRDM1, PREX1, PREX2, PRG2, PRKCH, PRKD2, PRMT2IP, PRND, PROCR, PRR29, PRR5, PRR5L, PRRG3, PRSS1, PRSS2, PRSS23, PRTG, PTCHD1, PTGER3, PTP4A3, PTPN4, PTPN6, PTPN7, PTPRB, PTPRCAP, PTPRE, PTPRM, PXDC1, PZP, RALB, RALGAPA2, RAMP2, RAPGEF1, RAPGEF2, RAPGEF3, RAPGEF5, RAPH1, RASAL3, RASGRP2, RASGRP3, RASIP1, RASL10A, RASSF2, RBPMS2, RCAN2, RCSD1, RDX, RELT, RENBP, REPS2, RGCC, RGPD1, RGPD2, RGPD3, RGPD4, RGPD6, RGS5, RHEBL1, RHOH, RHOJ, RHPN1, RNASE1, RNASE6, RNF122, RNF125, RNF144A, RNF144B, RNF19A, ROBO4, RORA, RP1L1, RPP25, RPS4Y1, RPS6KA1, RPS6KA2, S100A3, S100A4, S100A9, S1PR1, SAMSN1, SCAMP5, SCARF1, SCHIP1, SCN3B, SCN9A, SDCBP2, SEC14L1, SELENOP, SEMA3F, SEMA3G, SEMA4C, SEMA5B, SEMA6A, SEMA6B, SERPINB4, SH2D3C, SH2D4B, SH3BP5, SH3TC1, SHANK3, SHC2, SHE, SHROOM4, SIGIRR, SIPA1, SIRPB2, SKIDA1, SLC12A2, SLC12A5, SLC16A13, SLC16A9, SLC1A4, SLC27A3, SLC29A1, SLC2A6, SLC45A4, SLC46A1, SLC46A3, SLC5A12, SLC5A4, SLC6A17, SLCO5A1, SLFN13, SLITRK4, SMAD1, SMAGP, SMN2, SMTN, SNCG, SNN, SNRK, SOCS3, SORBS1, SORCS1, SOX11, SOX13, SOX17, SOX18, SOX7, SP6, SPAG1, SPATC1L, SPINK5, SPNS2, SPTA1, SPTBN5, SSUH2, ST3GAL6, ST6GAL2, ST6GALNAC3, ST8SIA4, STAB1, STAP2, STARD8, STEAP1B, STIM2, STK10, STK32B, STK32C, STMN2, STON2, STRBP, STX11, STX3, STXBP2, SULF2, SV2B, SVIP, SYBU, SYCP2L, SYNGR2, SYT13, TAL1, TBC1D3, TBC1D3C, TBC1D4, TBC1D8, TBXA2R, TCF15, TCF4, TCP11L2, TDRD10, TDRD7, TDRKH, TECPR1, TEK, THBD, THSD1, TIE1, TIPE1, TJP2, TLE2, TLE6, TLL1, TLNRD1, TM4SF18, TMC6, TMC7, TMC8, TMEFF1, TMEM102, TMEM163, TMEM178A, TMEM235, TMEM255B, TMEM37, TMEM45B, TMEM62, TMEM74B, TMEM88, TMOD2, TNFAIP2, TNFRSF11A, TNFRSF1B, TNFRSF25, TNFRSF4, TNFSF10, TP53I11, TP53INP2, TRAF6, TRDMT1, TRIB3, TRIM6-TRIM34, TRIM71, TRPM6, TSPAN13, TSPAN15, TSPAN18, TSPAN2, TTC13, TTC9, TUBB2B, UBE2J1, UNC5A, UNC5B, USHBP1, USP31, USP9Y, UTRN, UTY, VASH1, VAV1, VAV3, VEPH1, VIP, VSIG2, VSIR, VWA5B2, VWF, WASF1, WDR86, WSCD1, WT1, XKR4, XPNPEP2, YWHAH, ZCCHC2, ZDHHC13, ZDHHC14, ZDHHC21, ZFY, ZMAT1, ZNF185, ZNF366, ZNF467, ZNF710, ZNF792, ZNF799, ZNF860, ZP2, ZSCAN10, ZSWIM4

Column: mmc5.xlsx-H1-EC1-Unnamed_15
Genes (964): A2M, ABCA1, ABCA3, ABCA4, ABCC2, ABCG2, ABI3, ABRACL, ABTB2, ACE, ACER2, ACKR3, ACOT11, ACP5, ACSL5, ACVR2B, ACVRL1, ADA, ADAM15, ADAM22, ADAMTS18, ADAMTS4, ADAMTS9, ADCY4, ADD2, ADGRF5, ADGRG1, ADGRG6, ADGRL2, ADGRL4, ADM5, ADORA2A, ADPRH, AFAP1L1, AFDN, AGER, AGFG2, AK7, ALDH1A2, ALPK3, ALS2CL, AMH, AMOT, ANGPT2, ANKRD1, ANKRD33, ANKRD6, ANXA2R, ANXA3, AP1S2, AP5M1, APLN, APLNR, APOB, ARAP3, ARC, ARG2, ARHGAP25, ARHGAP27, ARHGAP4, ARHGDIB, ARHGEF15, ARHGEF3, ARID3A, ARID3B, ARRB1, ARVCF, ASB9, ASGR1, ATG4A, ATP11A, ATP11C, ATP1B1, ATP8A1, AURKB, B3GAT1, B3GNT8, B4GALT5, B4GALT6, BAALC, BAIAP3, BCL2, BCL6B, BEND4, BEND7, BEX5, BLM, BMF, BMP4, BMP6, BNC1, BST2, BTG2, C18orf54, C1orf115, C1orf226, C2CD4B, CA2, CABLES1, CACHD1, CACNA2D4, CACNG6, CACNG8, CALCRL, CALHM4, CALML4, CAPN11, CARD6, CARD8, CARMIL2, CASP10, CASZ1, CBLN1, CBX2, CCDC69, CCDC85A, CCDC85C, CCDC88C, CCM2L, CCNF, CCNJ, CCNJL, CCNYL1, CCRL2, CD22, CD24, CD274, CD34, CD40, CD69, CD79B, CD93, CDC14A, CDC20, CDC25A, CDC7, CDH5, CDHR1, CDK17, CDYL2, CEACAM1, CEACAM21, CECR2, CELSR3, CEMIP2, CENPI, CENPK, CERS1, CERS4, CETP, CFP, CGN, CGNL1, CHCHD10, CHD7, CHKA, CHN2, CHST1, CIDEA, CLDN14, CLDN5, CLDN6, CLDN7, CLEC14A, CLEC1A, CLEC2B, CLEC4M, CLMB, CMIP, CNTNAP2, COL23A1, COL25A1, COLEC10, COLEC12, COMMD3-BMI1, CORO7, CPNE2, CPNE5, CPNE8, CPT1B, CPVL, CPXM2, CRACD, CRACDL, CREG2, CRIP2, CRISPLD1, CRMP1, CRYL1, CSF2RB, CSGALNACT1, CSMD2, CSRNP1, CTSC, CUBN, CXADR, CXCR4, CYP1A1, CYP2S1, CYTL1, CYYR1, DAAM1, DACH1, DAPK1, DCHS1, DDIT4L, DDX3Y, DENND11, DEPP1, DEPTOR, DIPK1B, DIPK2B, DISC1, DLL4, DMTN, DNA2, DNMT3B, DOCK4, DOCK6, DOCK8, DOCK9, DOK5, DPPA4, DRC8, DSC2, DTX1, DUSP6, DYRK4, DYSF, E2F5, ECSCR, EDN1, EDNRB, EEIG2, EFCAB14, EFCC1, EFEMP1, EFNA1, EFNB2, EFR3B, EGF, EGFL7, EGFLAM, EHD4, EIF1AY, EIF2B2, EIF3CL, ELAPOR2, ELAVL2, ELMO1, EMB, EMCN, ENPP4, ENTPD3, ENTREP1, EOGT, EPAS1, EPB41, EPB41L4A, EPHB1, EPHX4, EPOR, ERC2, ERG, ESAM, ESM1, ESPL1, ETS1, ETV4, EVA1C, EXOC3L1, EXOC3L2, EXOC6, EZR, F11R, F2R, F2RL1, F2RL3, FABP5, FAM107A, FAM107B, FAM110D, FAM124A, FAM124B, FAM167B, FAM174B, FAM241A, FAM43A, FAM78A, FAM89A, FANCD2, FBXL13, FBXL7, FCER1G, FCN3, FER1L6, FERMT3, FES, FGD5, FGF12, FGF13, FGFBP3, FIGNL1, FIGNL2, FILIP1, FIRRM, FLI1, FLRT2, FLT1, FLT4, FOS, FOSB, FOXO1, FRAT1, FREM1, FRMD3, FRMD4B, FRMPD2, FUT1, FZD4, FZD5, FZD8, GAB2, GAB3, GALNT18, GASK1B, GATA2, GATA3, GATA4, GBA2, GBP4, GCH1, GCHFR, GCNT2, GDA, GDPD5, GFOD1, GIMAP1, GIMAP1-GIMAP5, GIMAP2, GIMAP4, GIMAP5, GIMAP6, GIMAP7, GIMAP8, GJA4, GJA5, GLUD2, GMFG, GNA14, GNG11, GNGT2, GOLGA7B, GPR143, GPR162, GPR4, GPRC5B, GPRIN3, GPSM3, GRAP, GRAP2, GREB1, GREB1L, GRIK4, GSTM1, GSTO2, GSTT1, HAND2, HAPLN1, HBEGF, HCLS1, HECW2, HES1, HES4, HES5, HEY1, HGFAC, HHEX, HID1, HLA-DRB1, HMMR, HMOX1, HOPX, HOXB7, HOXB8, HOXB9, HOXD1, HPGD, HS3ST1, HSPA12B, HSPG2, HTRA3, HVCN1, HYAL2, HYI, ICA1, ICAM2, ID3, IFFO2, IFI16, IGDCC3, IGF2BP1, IL16, IL17RE, IL1A, IL32, IL33R, IL3RA, INKA1, INPP5D, IPO11, IQCK, IQGAP2, IRAK2, ISG20, ISL1, ITGA1, ITGA6, ITGA9, ITGB2, ITM2A, ITPKB, ITPR3, JAG2, JAM3, JPH1, JPH2, JUP, KANK3, KCNA5, KCNA6, KCNAB1, KCNC4, KCNF1, KCNJ15, KCNJ2, KCNJ5, KCNK17, KCNK3, KCNK5, KCNMB4, KCNN2, KCNN3, KCNQ1, KDM5D, KDR, KIAA0040, KIAA1671, KIF19, KIF26A, KIF5C, KISS1, KL, KLF3, KLHL24, KLHL3, KLHL6, KLK6, KRT8, LAPTM5, LBR, LCP1, LCP2, LDB2, LDLRAD2, LFNG, LGALSL, LGI2, LHX6, LIMCH1, LIMD2, LIMK2, LIMS3, LIN28A, LIN28B, LINGO1, LIPG, LLGL2, LMO2, LONRF3, LPAR5, LPCAT2, LPL, LRATD2, LRRC4, LRRC4B, LRRC55, LRRC70, LRRC8B, LRRN4, LTB, LTB4R, LXN, LYL1, LYN, LYVE1, MAGEL2, MALL, MANSC1, MAP2K6, MAP3K15, MAP4K2, MARCKSL1, MARK1, MASP1, MAST1, MAST4, MCAM, MCM5, MCUB, MDK, MECOM, MEF2C, MEGF6, MEIS1, MERTK, MEX3A, MFAP3L, MFNG, MGAT4A, MGAT5B, MGST2, MMP1, MMP10, MMP15, MMP9, MMRN1, MMRN2, MOB3B, MPP1, MRC1, MTSS1, MX2, MYCL, MYCT1, MYEF2, MYLK2, MYO1F, MYO5B, MYO5C, MYO7A, MYORG, MYOZ2, MYOZ3, MYRIP, MYZAP, N4BP2, N4BP3, NAA30, NAP1L2, NBEAL2, NBPF4, NCALD, NDRG2, NEBL, NECTIN1, NEIL1, NEK3, NETO1, NFATC1, NFATC2, NFIB, NHSL2, NINL, NKX2-5, NLGN4X, NLGN4Y, NLK, NLRC3, NOD1, NOL4L, NOS2, NOS3, NOSTRIN, NOTCH1, NOTCH4, NOVA2, NOX4, NPFFR2, NPR1, NR5A2, NRARP, NRG1, NRG3, NRGN, NRP2, NRROS, NSUN7, NTRK2, NUAK1, NUDT14, NUDT8, NUP210, OIP5, OIT3, OPRL1, OSBPL10, P2RY1, PALD1, PAQR6, PARPBP, PBX2, PCDH1, PCDH10, PCDH12, PCDH17, PCDHA10, PCDHA11, PCDHA12, PCDHA2, PCDHA4, PCDHA6, PCDHAC1, PCDHAC2, PCDHB11, PCDHB15, PCDHB16, PCDHB2, PCDHB5, PCDHB8, PCDHB9, PCDHGA10, PCDHGB6, PCSK6, PCTP, PDE2A, PDE3B, PDE4B, PDGFB, PDGFD, PDPN, PDZD2, PECAM1, PGF, PHACTR1, PIEZO2, PIK3C2B, PIK3CG, PIM3, PITPNM3, PITX2, PKD1L1, PKIA, PKIB, PKIG, PKN3, PKP2, PLA2G3, PLAAT1, PLCB2, PLCG2, PLCL1, PLD1, PLEKHG1, PLK2, PLK4, PLLP, PLVAP, PLXNA2, PLXND1, PNP, POC1B, PODXL, POU2F2, PPAN-P2RY11, PPM1F, PPP1R13B, PPP1R16B, PPP1R9A, PPP2R3B, PRDM1, PREX1, PREX2, PRKAR2B, PRKCH, PRKCQ, PRKD2, PRMT2IP, PRND, PROCR, PROX1, PRR29, PRR5L, PRSS16, PRTG, PRXL2A, PTCD1, PTP4A3, PTPN7, PTPRB, PTPRCAP, PTPRD, PTPRE, PTPRN2, PZP, RAB38, RAB3C, RAB3D, RAD51, RAD51AP1, RALA, RALB, RAMP2, RAPGEF3, RAPGEF5, RASAL3, RASGEF1A, RASGEF1B, RASGRP3, RASIP1, RASSF2, RASSF5, RAVER2, RBM38, RBM47, RBPMS2, RCSD1, REC8, REEP1, RENBP, REPIN1, RESF1, RFX3, RGPD1, RGPD6, RGS3, RHEBL1, RHOH, RHOJ, RHOU, RHPN1, RIMS2, RINL, RMI2, RMND5B, RNASE1, RNF103-CHMP3, RNF144A, RNF149, RNF152, ROBO4, RP1L1, RPH3AL, RPP25, RPS4Y1, RPS6KA1, RPS6KA3, RPS6KL1, RTN4R, RUMY1, S100A3, S100A4, S1PR1, SACK1D, SALL4, SAMSN1, SANBR, SASH1, SAT1, SCARF1, SCHIP1, SCN3B, SCUBE1, SEC14L1, SELE, SELENOP, SELL, SEMA3F, SEMA3G, SEMA4C, SEMA5B, SEMA6A, SEMA6B, SERF1A, SERPINB3, SERPINB4, SERPINB9, SH2D3A, SH2D3C, SH3BP5, SH3TC1, SHANK3, SHC2, SHE, SHROOM4, SHTN1, SIPA1L2, SKAP1, SKIDA1, SLAIN1, SLC12A2, SLC12A5, SLC16A13, SLC16A9, SLC17A9, SLC18B1, SLC25A13, SLC26A9, SLC27A3, SLC29A1, SLC29A2, SLC2A14, SLC35F2, SLC44A1, SLC45A4, SLC46A3, SLC4A11, SLC5A4, SLC6A12, SLC6A4, SLC7A7, SLCO4A1, SLITRK4, SMAD1, SMAD6, SNCA, SNCAIP, SNCG, SNN, SNRK, SNX10, SOCS1, SORBS1, SORBS2, SOX13, SOX17, SOX18, SOX4, SOX7, SP6, SPATC1L, SPIN4, SPINK1, SPINK5, SPNS2, SPP1, SPTA1, SPTBN2, SPTBN5, SSBP3, SSH2, ST3GAL6, ST6GALNAC3, ST8SIA4, ST8SIA5, STAB1, STAC, STARD8, STAT5A, STEAP1, STEAP1B, STON2, STX3, STXBP2, SUCNR1, SULF1, SULF2, SYCP2L, SYNPO, SYT14, SYT17, TACC2, TAL1, TAMALIN, TBC1D10C, TBC1D30, TBC1D3C, TBC1D3F, TBC1D8, TBX20, TCF15, TCF4, TCF7L1, TDRD10, TDRKH, TEK, TENT5B, TFAP2A, TFEC, TGFB1, TGFBR3, TGM2, TGM3, THBD, THSD1, THSD7A, TIE1, TIPE1, TLCD4, TLL1, TLNRD1, TLR5, TM4SF18, TMC6, TMC8, TMEFF1, TMEM121B, TMEM131L, TMEM154, TMEM163, TMEM233, TMEM255B, TMEM74B, TMEM88, TMPO, TNFAIP2, TNFRSF10C, TNFRSF11A, TNFRSF25, TNFSF10, TNFSF15, TNIK, TNK2, TRIM24, TRIM47, TRIM6, TRIM71, TRIML2, TSPAN11, TSPAN12, TSPAN13, TSPAN15, TSPAN18, TSPAN2, TSTD1, TTC39A, TTC9, TUBB2B, TYRO3, UNC13D, UNC5B, UNC5C, USHBP1, USP9Y, UTY, VAMP8, VASH1, VAV1, VAV3, VAX1, VEPH1, VSIG1, VSIG2, VWF, WDR86, WSCD1, XPNPEP2, YES1, YOD1, YPEL2, ZCCHC2, ZDHHC21, ZFY, ZNF177, ZNF185, ZNF366, ZNF431, ZNF467, ZNF521, ZNF620, ZNF704, ZNF711, ZNF792, ZSWIM4

Column: mmc5.xlsx-H1-EC1-Unnamed_16
Genes (1291): A4GALT, ABCA13, ABCA6, ABCA8, ABCA9, ABCC3, ABCC4, ABCC6, ABHD12, ABHD2, ABI3BP, ABTB1, ACOT2, ACOX2, ACSL1, ACSM5, ACTA1, ACTC1, ACTG2, ACTL10, ACTN2, ACTN3, ADAM11, ADAM12, ADAM33, ADAM8, ADAM9, ADAMTS12, ADAMTS14, ADAMTS15, ADAMTS16, ADAMTS2, ADAMTS6, ADAMTSL1, ADAMTSL4, ADAP2, ADCY9, ADGRA3, ADGRB2, ADIRF, ADRA2C, AEBP1, AFF3, AGMO, AGPAT2, AGTR1, AHNAK2, AK5, AKR1B10, AKR1C1, AKR1C2, AKR1C3, ALCAM, ALDH1A3, ALDH1L2, ALDH3A1, ALDH3B1, ALPK1, ALPK2, ALPL, AMIGO1, AMIGO2, AMPH, ANGPT1, ANGPTL1, ANKH, ANKRD34A, ANKRD35, ANPEP, ANTXR1, AOX1, APCDD1L, APOBEC3G, APOC1, APOE, AQP7, AREG, ARHGAP10, ARHGAP20, ARHGAP22, ARHGAP6, ARHGEF25, ARHGEF40, ARL4D, ARMC12, ARNT2, ARPP21, ARRDC4, ARSI, ARSJ, ARSL, ASIC1, ASNS, ASS1, ATOH8, ATP10A, ATP10D, ATP1A2, ATP6V1B1, ATP6V1G2, ATP9A, ATRNL1, AVPI1, B3GNT9, B4GALNT4, B4GALT4, B9D1, BACE1, BAIAP2L1, BCL6, BCL9, BDKRB1, BDKRB2, BDNF, BEGAIN, BEND6, BEST1, BGN, BHLHE41, BHMT2, BICC1, BLVRA, BMP4, BMPR1A, BMPR1B, BNC2, BOC, BRSK1, BST1, BTN3A3, C10orf90, C11orf87, C14orf132, C1QL1, C1QTNF1, C1QTNF7, C1R, C1S, C2, C7, CA11, CA12, CACNA1A, CACNA1H, CACNA1S, CACNA2D1, CADM2, CADPS, CALHM2, CAMK1D, CAMK1G, CAMK2A, CAMK2D, CAMK2N1, CAMK4, CAND2, CAPN5, CARD16, CASP1, CASQ2, CAT, CATSPERT, CBLN3, CBR1, CBR3, CBX6, CCBE1, CCDC102B, CCDC144A, CCDC149, CCDC68, CCDC8, CCDC80, CCDC86, CCDC89, CCDC9B, CCN4, CCN5, CCS, CD248, CD27, CD4, CD44, CD68, CD7, CDC25B, CDC50B, CDCA7L, CDCP1, CDH11, CDH15, CDH24, CDH6, CDK14, CDK15, CDK18, CDKN2A, CDKN2C, CDX1, CEBPB, CEBPD, CEMIP, CEND1, CEP170B, CERCAM, CES4A, CFAP70, CFB, CFD, CFH, CFTR, CHI3L1, CHN1, CHPF, CHRD, CHRNA1, CHRND, CHRNG, CIART, CKM, CLCA2, CLDN11, CLEC3B, CLIC3, CLIP4, CLMN, CLMP, CLSTN2, CLU, CMBL, CMKLR1, CMYA5, CNNM2, CNTNAP3, CNTNAP3B, COL11A1, COL12A1, COL14A1, COL16A1, COL19A1, COL1A1, COL1A2, COL21A1, COL24A1, COL26A1, COL3A1, COL4A6, COL5A1, COL5A3, COL6A1, COL6A2, COL6A3, COL7A1, COL8A1, COL8A2, COL9A3, COMT, COPZ2, COX7A1, COXFA4L2, CPA4, CPE, CPED1, CPNE7, CPS1, CPZ, CRABP1, CRABP2, CRISPLD2, CRYAB, CSAG1, CSDC2, CSF1, CSF1R, CSPG4, CST1, CST3, CTF1, CTSF, CTSK, CUEDC1, CUZD1, CX3CL1, CXCL12, CYB5R2, CYBRD1, CYGB, CYP1B1, CYP26B1, CYP3A7, CYP4X1, CYS1, DAAM2, DACT1, DACT3, DCBLD2, DCN, DDIT4, DDR1, DDR2, DDX43, DDX60, DEPDC7, DES, DGAT2, DHX58, DIP2C, DIRAS1, DIRAS2, DIRAS3, DISP2, DKK3, DLG3, DLG5, DMD, DNAAF19, DNAI3, DNAJC12, DNM1, DOCK10, DOCK5, DOCK7, DPF3, DPYD, DSE, DSEL, DTX3, DUSP2, EBF2, ECHDC3, ECM1, ECM2, EDIL3, EDNRA, EEF1A2, EFHD1, EFNA5, EFS, EGFR, EGR1, EHD3, EID3, ELFN2, ELOVL4, EMILIN1, EMP2, EMP3, ENOX1, ENPP2, EPB41L3, EPB41L4B, EPHA3, EPHA4, EPHA5, EPHA7, EPHB2, EPHB6, EPHX1, EPS8, EPSTI1, ERBB2, EREG, ERMP1, ERRFI1, ESPNL, ETV1, EYA4, F10, F13A1, F3, FAH, FAIM2, FAM110B, FAM131B, FAM13A, FAM13C, FAM149A, FAM167A, FAM180A, FAM20C, FAM228A, FAP, FAT1, FAT2, FBF1, FBLN1, FBLN2, FBLN5, FBN1, FBXO2, FBXO32, FBXO44, FCGBP, FCGR1A, FGF1, FGF2, FGF5, FGF7, FGFR4, FGFRL1, FHL1, FHL2, FIBCD1, FILIP1L, FKBP11, FLG, FLNC, FLRT2, FLT3LG, FLVCR2, FMN1, FMOD, FN1, FNDC5, FOXC1, FOXC2, FOXD1, FOXD2, FOXF1, FOXF2, FOXL1, FOXP1, FOXP2, FOXP4, FOXQ1, FRMD6, FRZB, FST, FTH1, FXYD1, FZD1, FZD2, FZD7, FZD9, G0S2, G6PD, GABBR1, GABRA2, GADD45B, GADD45G, GAL, GAL3ST4, GALNT10, GALNT15, GALNT5, GAREM1, GARNL3, GAS6, GAS7, GATA6, GBP1, GBP3, GCK, GCOM1, GDF10, GDF5, GDNF, GEM, GFAP, GFPT2, GGT1, GGT5, GGT7, GJB2, GK, GLCCI1, GLI1, GLI2, GLIPR1, GLIS1, GLIS2, GLT8D2, GNB3, GNG12, GP1BB, GPAT2, GPC1, GPER1, GPM6B, GPNMB, GPR153, GPR176, GPR39, GPR75-ASB3, GPRASP1, GPRC5A, GPSM1, GREM1, GRIA4, GRIN2A, GSDMB, GSTM2, GSTM5, GSTT2, GXYLT2, H2AC6, H2BC18, H2BC21, H2BC5, HAGHL, HAPLN3, HAS2, HCAR1, HCN2, HDDC2, HECW1, HEYL, HFE, HGF, HIC1, HLA-B, HOXA5, HPS3, HRC, HRH1, HS3ST3A1, HSD11B1, HSF4, HSPB6, HSPB7, HSPE1-MOB4, HTR2B, HTRA1, IAH1, ICAM5, IFI27L2, IFI30, IFI35, IFI44, IFI44L, IFIT1, IFIT2, IFITM1, IFITM10, IGDCC4, IGF2, IGFBP1, IGFBP5, IGFBP6, IGFBP7, IGFN1, IGIP, IGSF8, IHO1, IKBKE, IKZF4, IL11, IL17RC, IL1R1, IL21R, INHBA, INHBE, INSC, INSRR, IP6K3, IQSEC2, IQSEC3, IRAG1, IRAG2, IRF2BPL, IRF6, IRS1, IRS2, IRX3, ISLR, ISOC2, ITGA10, ITGA11, ITGA7, ITGA8, ITGB3, ITGB4, ITGB8, ITGBL1, ITPKA, ITPR2, JADE2, JAKMIP2, JAM2, JSRP1, KANK2, KAZALD1, KAZN, KCNA3, KCND2, KCNE4, KCNK12, KCNK2, KCNMA1, KCNN4, KCNT2, KCP, KDELR3, KIAA1614, KIAA1755, KIF5A, KIFC2, KLF4, KLF9, KLHL21, KLHL29, KLHL38, KLHL41, KLKB1, KLRC2, KLRC3, KLRC4, KLRK1, KRABD1, KREMEN1, KRT7, KY, KYNU, LAMA1, LAMA2, LAMB3, LARP6, LCNL1, LEF1, LGALS1, LGALS3, LGALS3BP, LGI4, LHFPL6, LIF, LIN7A, LMO7, LMOD1, LNPK, LOC728392, LOX, LOXL1, LOXL3, LOXL4, LPAR1, LRFN5, LRIG1, LRP1, LRP11, LRP3, LRP4, LRP5, LRRC1, LRRC17, LRRC8E, LRRN3, LRRN4CL, LRRTM2, LSAMP, LSP1, LTBP3, LTBP4, LUM, LY6E, LY6K, LYNX1, LYPD1, LYPD3, LZTS1, MAB21L1, MAB21L2, MAF, MAFB, MAGEA12, MAGED4, MAGED4B, MAGI2, MAMDC2, MAN1A1, MAOA, MAP1A, MAP1LC3C, MAP3K20, MAP3K5, MAP7D2, MAP9, MAPK10, MAPK15, MATN2, MBP, MDGA1, MEDAG, MEGF10, MELTF, MEOX2, METRNL, MFAP4, MGARP, MGAT3, MGLL, MGP, MGST1, MICAL1, MICAL2, MICOS10-NBL1, MLPH, MMP11, MMP2, MMP23B, MMP3, MN1, MORC4, MOXD1, MPP2, MR1, MRC2, MRGPRF, MSC, MT1A, MT1E, MT1G, MT1X, MT2A, MTCL1, MTMR11, MTUS1, MUC20, MUSK, MUSTN1, MVP, MXRA5, MXRA8, MYBL1, MYBPH, MYC, MYH3, MYH8, MYL1, MYL11, MYL9, MYO18B, MYOCD, MYOD1, MYOG, MYOM1, MYPN, NACAD, NAV3, NBL1, NBPF10, NBPF3, NCOA7, NCS1, NEB, NECAB2, NECAB3, NEFM, NEGR1, NEURL2, NEXN, NFATC4, NFIA, NFIC, NFIL3, NFIX, NGEF, NHERF1, NHS, NKAPL, NKX3-1, NKX6-1, NOTCH2, NOTCH3, NPNT, NPTX1, NPTXR, NR0B1, NR1D1, NR1H3, NR2F1, NR2F2, NR4A2, NRIP2, NT5DC3, NTN1, NTN4, NTNG2, NTRK3, NUPR1, NXPH4, NYNRIN, OLAH, OLFM2, OLFML1, OLFML2A, OLFML2B, OLFML3, ORMDL3, OSBPL1A, OSBPL5, OSBPL6, OSR1, OSR2, P2RX4, P2RX6, P3H3, P4HA3, PABPC1L, PACSIN3, PADI2, PAG1, PAK1, PALLD, PALM2AKAP2, PAMR1, PAPLN, PAPPA, PAQR5, PARD3, PARD6G, PARP3, PAX8, PC, PCBP3, PCDH18, PCDH9, PCDHGA1, PCDHGA11, PCDHGA12, PCDHGA2, PCDHGA3, PCDHGA4, PCDHGA5, PCDHGA6, PCDHGA7, PCDHGA8, PCDHGB3, PCDHGB5, PCDHGC5, PCNX2, PCOLCE, PDE4A, PDE4DIP, PDE5A, PDE7B, PDGFC, PDGFRA, PDGFRB, PDGFRL, PDK4, PDLIM4, PDZRN3, PEDS1-UBE2V1, PELI3, PER3, PERP, PEX2, PGA5, PHKA1, PHLDB3, PHTF2, PIANP, PID1, PIF1, PIK3R2, PIP4K2C, PIP5KL1, PKDCC, PKNOX2, PLA2G4A, PLA2R1, PLAAT4, PLAC9, PLAT, PLCD3, PLCD4, PLCE1, PLCH2, PLEKHA4, PLEKHF1, PLEKHG4, PLEKHH2, PLIN2, PLPP4, PLPP7, PLPPR4, PLSCR4, PLTP, PLXDC1, PLXDC2, PLXNA4, PMAIP1, PMM1, PNMA6A, POSTN, POU3F1, PPARG, PPFIBP2, PPIF, PPL, PPP1R14A, PPP1R1B, PPP1R3C, PRDM8, PRG4, PRICKLE2, PRKAA2, PRKCA, PRKG1, PRKG2, PRPH2, PRR16, PRRT3, PRRX1, PRSS12, PSD, PSD3, PSD4, PSMB8, PSMB9, PTGDR2, PTGDS, PTGER2, PTGER4, PTGES, PTGFR, PTGIR, PTGIS, PTGS1, PTN, PTPN13, PTPN3, PTPRJ, PTPRS, PTX3, PXYLP1, PYCR1, PYGB, PYGM, PYGO1, QPRT, RAB11FIP1, RAB26, RAB27B, RAB30, RAB36, RAB3IL1, RAB42, RAB6C, RADIL, RAI2, RANBP3L, RAPGEFL1, RARB, RASD2, RASL10B, RASL11A, RASL11B, RASL12, RBM20, RBPJ, RCN3, RDH10, REEP2, RELN, RET, RFLNA, RGMB, RGS11, RGS17, RGS4, RGS9, RIPOR3, RNASEL, RNF112, RNF175, RNF212, ROBO2, ROBO3, ROR2, RRAD, RTN1, RTN4RL1, RUNX1, RUNX2, RWDD2B, RYR1, S100A6, S1PR2, S1PR3, SALL1, SAMD9L, SBSN, SCARA3, SCARF2, SCG2, SCG5, SCN1B, SCN2A, SCUBE3, SDC1, SDC2, SDC4, SDK1, SEC14L2, SECTM1, SELENBP1, SELENOM, SEMA3A, SEMA3B, SEMA3C, SEMA3D, SEMA5A, SEMA6D, SEPTIN4, SEPTIN5, SERPINA3, SERPINE1, SERPINE2, SERPINF1, SERTAD4, SESN3, SFRP2, SGCA, SGCD, SGIP1, SGPP1, SH2D4A, SHB, SHD, SHISA2, SHISA4, SHISAL1, SHOX2, SHROOM3, SIDT1, SIX1, SIX2, SIX4, SLC13A4, SLC14A1, SLC15A3, SLC16A12, SLC16A2, SLC16A4, SLC16A6, SLC1A1, SLC1A2, SLC1A3, SLC22A17, SLC22A5, SLC24A3, SLC25A27, SLC30A10, SLC30A4, SLC35D1, SLC37A1, SLC38A3, SLC38A4, SLC38A5, SLC39A4, SLC39A6, SLC43A2, SLC4A3, SLC6A1, SLC6A12, SLC6A13, SLC6A15, SLC6A6, SLC6A7, SLC6A9, SLC7A14, SLC7A8, SLC9A3, SLC9A9, SLCO1C1, SLFN11, SLITRK2, SLITRK6, SMAD7, SMARCD3, SMIM3, SMO, SMOC1, SMPD1, SMTNL2, SMYD1, SNAI1, SNAP25, SNED1, SNTA1, SNX21, SOBP, SOD3, SORCS2, SOX9, SP110, SP140L, SPEG, SPESP1, SPHK1, SPIN2A, SPIRE2, SPOCD1, SPOCK1, SPON2, SPSB1, SPTLC3, SQOR, SRGAP3, SRGN, SRL, SRPX2, SSC5D, SSH3, SSPN, ST6GALNAC2, STAC3, STAMBPL1, STC2, STEAP3, STK17B, STMN3, STON1-GTF2A1L, STRA6, STX1A, STX1B, STXBP5, SUGCT, SUSD2, SUSD5, SVEP1, SYNC, SYNDIG1, SYNGR1, SYNM, SYNPO2, SYPL2, SYT12, SYT7, SYTL2, SYTL5, TAF7L, TAGLN, TAP1, TAPBPL, TBC1D2, TBX15, TBX18, TBX2, TBX4, TBX5, TCEA3, TCEAL7, TCF7, TCIRG1, TEAD1, TEAD3, TEF, TENM4, TENT5A, TENT5C, TF, TFAP2C, TFEB, TFF3, TFPI2, TGFB2, TGFB3, TGFBI, THBS2, THRB, THSD4, TIAM2, TIMP1, TIMP2, TIMP4, TKT, TLR2, TLR3, TLR4, TLR6, TMEFF2, TMEM100, TMEM108, TMEM119, TMEM132B, TMEM132D, TMEM158, TMEM171, TMEM198, TMEM200B, TMEM200C, TMEM229B, TMEM35A, TMEM54, TMEM8B, TMT1A, TMTC1, TNC, TNFAIP6, TNFAIP8, TNFRSF11B, TNFRSF12A, TNFRSF19, TNFRSF6B, TNFSF11, TNFSF13B, TNNC1, TNNC2, TNNI1, TNNI2, TNNT1, TNNT2, TNNT3, TOX, TPBG, TPCN1, TRAM2, TRANK1, TREM1, TRHDE, TRIB2, TRIM14, TRIM22, TRIM4, TRIM55, TRIM62, TRNP1, TRPA1, TRPC4, TRPC6, TRPS1, TRPV3, TRPV4, TSHZ3, TSLP, TSPYL5, TTC39B, TTC39C, TUB, TWIST1, TWIST2, TXNIP, UAP1, UAP1L1, UBA7, UCN2, UCP2, UNC93B1, USP6, UST, VASH2, VASN, VAT1L, VAX2, VCAM1, VCAN, VDR, VEGFA, VGLL3, VPS37D, VSIG10L, VSTM4, VWA1, WDR91, WFDC1, WFIKKN2, WLS, WNT16, WNT4, WNT5A, WNT5B, WNT9A, YAP1, ZCCHC24, ZFHX4, ZFP3, ZFYVE28, ZIC1, ZIC2, ZIC4, ZIC5, ZNF135, ZNF239, ZNF385A, ZNF385D, ZNF397, ZNF454, ZNF488, ZNF501, ZNF503, ZNF528, ZNF558, ZNF596, ZNF662, ZNF703, ZNF804A, ZNF880, ZP1, ZP3
